Paper: PMC8515723
Gene lists read by software from the paper's tables and supplementary files (Rummagene). Names were converted to human gene symbols, whatever the organism studied; row order is not kept.

Column: 13073_2021_965_MOESM1_ESM.xlsx-Table_S1-Unnamed_3
Caption: In total, **1**  Additional file 1. Supplementary Tables (Tables S1-S14)
Genes (106): ZEB2 FANCC TSC1 PIEZO1 FANCA EPHA4 POLR1C STAT1 FLT4 PHEX SDHA KRAS NODAL NALCN PCDH19 SLC25A19 ATM CACNA1A MYLK CYBB SLC2A1 ABCC2 G6PD SOX9 EFHC1 PYGM F13A1 GK SCN1A TANGO2 LZTR1 TYROBP HRAS IRF2BPL RELA ANTXR2 PTPN11 RYR2 FOXC1 COL4A4 SLC26A2 ACVRL1 APOB COL12A1 TMEM67 PUS3 NPAP1 MAGEL2 KMT2D CHD7 GABRA1 NF1 HIRA FOXF1 COL2A1 PPP2R5D ACTG2 FGFR3 NPC1 ABCC8 HCN1 TRIP11 GNPTAB TPM1 TH NOTCH1 NSD1 SCN5A COMP INS BTK THRA NDUFV1 ALDH7A1 HDAC8 GJB2 AIRE PMS2 ERCC6 KCNQ2 FREM1 G6PC3 ARID1B NIPBL OPA1 NEB BCKDHB EBF3 SRP54 BTRC KDM6A JAG1 RET GBA1 FOXP3 STAG2 TSC2 SHOC2 TAB2 FGFR2 ASL GREB1L NDUFS3 MECP2 SLC25A24 ARVCF

Column: 13073_2021_965_MOESM1_ESM.xlsx-Table_S1-Unnamed_10
Caption: In total, **1**  Additional file 1. Supplementary Tables (Tables S1-S14)
Genes (23): ABCC2 TH FANCA ALDH7A1 NDUFV1 PYGM TANGO2 GBA1 SDHA HDAC8 G6PC3 GABRB3 NDUFS3 LZTR1 ERCC6 BCKDHB GNPTAB POLR1C AIRE TMEM67 NEB MYBPC3 SLC25A19

Column: 13073_2021_965_MOESM1_ESM.xlsx-Table_S2-Unnamed_2; 13073_2021_965_MOESM1_ESM.xlsx-Table_S10-Unnamed_3
Caption: In total, **1**  Additional file 1. Supplementary Tables (Tables S1-S14)
Genes (47): ACTA1 KAT6B OGT SMC1A MYBPC3 WDR45 DEPDC5 NEDD4L SLC9A3 TPM3 NALCN TNNT1 NSD2 SLC52A3 SKIC2 PRMT7 KCNA2 SLC2A1 GALNS ZBTB18 CTLA4 CHD7 CELSR1 ARID1B SERPINA1 PACS1 ZC4H2 LMOD3 SATB2 ATP1A3 XIAP SCN2A HINT1 SYNGAP1 GUCY2C NEB KCNB1 GNAS CASK IL10RA USP9X HNRNPH2 KCNQ2 RAB11A ALPK1 KLHL40 SHANK3

Column: 13073_2021_965_MOESM1_ESM.xlsx-Table_S3-Unnamed_1
Caption: In total, **1**  Additional file 1. Supplementary Tables (Tables S1-S14)
Genes (6): FGFR2 HDAC8 EFHC1 NF1 MYBPC3 GABRB3

Column: 13073_2021_965_MOESM1_ESM.xlsx-Table_S5-Unnamed_1
Caption: In total, **1**  Additional file 1. Supplementary Tables (Tables S1-S14)
Genes (103): IRF2BPL KMT2D GREB1L ALDH7A1 ACVRL1 GJB2 GBA1 SOX9 ABCC2 RYR2 EBF3 CACNA1A BCKDHB ATM KDM6A NSD1 INS ERCC6 PHEX FGF10 NEB FOXF1 RET SLC25A19 NPAP1 COL4A4 NF1 TSC2 TAB2 NOTCH1 SCN1A CDON FLT4 ASL BTRC ZEB2 NALCN PPP2R5D HDAC8 NPC1 PAX3 PMS2 BTK G6PC3 FANCA FOXC1 ABCC8 PTPN11 NDN SCN5A ACTG2 FANCC TH CYBB ANTXR2 RELA PUS3 EFHC1 TMEM67 HRAS DGCR6 SDHA MYLK TANGO2 PCDH19 GNPTAB NDUFV1 G6PD GABRA1 APOB FOXP3 FGFR2 AIRE NDUFS3 POLR1C CHD7 TSC1 FREM1 MAGEL2 SLC26A2 COL2A1 OPA1 COMP SHOC2 F13A1 TYROBP THRA COL12A1 NIPBL PYGM KRAS JAG1 PIEZO1 CALM1 NODAL LZTR1 STAT1 KCNQ2 TPM1 ARID1B FGFR3 SLC2A1 MECP2

Column: 13073_2021_965_MOESM1_ESM.xlsx-Table_S6-Unnamed_1
Caption: In total, **1**  Additional file 1. Supplementary Tables (Tables S1-S14)
Genes (102): F13A1 EPHA4 FGFR2 CYBB BCKDHB TAB2 JAG1 SCN5A SHOC2 TSC2 CACNA1A CHD7 FGFR3 TRIP11 EBF3 NIPBL NEB TMEM67 KMT2D MYLK FREM1 NOTCH1 TYROBP FLT4 POLR1C FANCA RET HIRA IRF2BPL ABCC2 KDM6A MAGEL2 EFHC1 PTPN11 NALCN FOXF1 ZEB2 STAT1 LZTR1 SLC2A1 SDHA MECP2 GBA1 ANTXR2 ARVCF HCN1 ABCC8 NDUFS3 FOXC1 TPM1 G6PD NDUFV1 GABRA1 G6PC3 COL4A4 PMS2 NF1 BTK THRA PUS3 GJB2 COL2A1 PCDH19 FANCC SLC26A2 ALDH7A1 ACVRL1 BTRC NODAL INS SOX9 PIEZO1 TSC1 OPA1 ARID1B NPC1 ATM SLC25A19 SCN1A ERCC6 NSD1 ACTG2 PYGM KRAS ASL KCNQ2 APOB COL12A1 GREB1L GNPTAB HRAS NPAP1 PHEX RELA AIRE RYR2 HDAC8 COMP PPP2R5D FOXP3 TH TANGO2

Column: 13073_2021_965_MOESM1_ESM.xlsx-Table_S7-Unnamed_1
Caption: In total, **1**  Additional file 1. Supplementary Tables (Tables S1-S14)
Genes (66): NF1 EFHC1 AIRE BTRC BCKDHB F13A1 ERCC6 FOXP3 STAT1 ATM NIPBL JAG1 POLR1C RET PYGM ABCC8 SLC26A2 SCN5A PHEX CACNA1A NALCN FGFR2 APOB TANGO2 COL2A1 GREB1L FGFR3 ASL TAB2 GABRA1 FOXC1 BTK PMS2 CHD7 ANTXR2 NDUFS3 ROBO4 INS SCN1A CALM1 PUS3 COMP ABCC2 TH TMEM67 G6PD PPP2R5D PCDH19 COL4A4 TSC2 SHOC2 KCNQ2 NDUFV1 ACTG2 HRAS IRF2BPL MECP2 LZTR1 FANCA MYLK KRAS RYR2 ZEB2 NPAP1 GJB2 KMT2D

Column: 13073_2021_965_MOESM1_ESM.xlsx-Table_S8-Unnamed_1
Caption: In total, **1**  Additional file 1. Supplementary Tables (Tables S1-S14)
Genes (102): SDHA INS FANCC THRA PMS2 EFHC1 FLT4 FOXC1 NALCN GREB1L APOB SLC26A2 TSC1 NSD1 ACVRL1 GBA1 ATM OPA1 ACTG2 COL4A4 RELA COMP TMEM67 MECP2 PPP2R5D HCN1 SLC25A19 SHOC2 G6PC3 NODAL PIEZO1 NDUFV1 PYGM HRAS RYR2 ABCC2 GJB2 NDUFS3 NF1 NIPBL BCKDHB FOXF1 PCDH19 EBF3 SCN5A MAGEL2 HDAC8 SLC2A1 TPM1 CHD7 POLR1C LZTR1 FGFR2 SCN1A TSC2 TRIP11 ARVCF ASL ARID1B SPEG EPM2A PHEX STAT1 COL2A1 MYLK FANCA KDM6A ANTXR2 ZEB2 AIRE ERCC6 G6PD TANGO2 FGFR3 GABRA1 KMT2D SOX9 GNPTAB BTRC RET PUS3 CYBB ABCC8 ALDH7A1 NEB PTPN11 IRF2BPL KRAS COL12A1 F13A1 FOXP3 NPC1 HIRA CACNA1A TH MAG KCNQ2 BTK JAG1 UBE3A NOTCH1 FREM1

Column: 13073_2021_965_MOESM1_ESM.xlsx-Table_S9-Unnamed_1
Caption: In total, **1**  Additional file 1. Supplementary Tables (Tables S1-S14)
Genes (101): HDAC8 F13A1 ASL PHEX STAT1 G6PC3 NPAP1 GABRA1 RELA ABCC2 MYLK ARID1B NEB G6PD TRIP11 PTPN11 RET PYGM GREB1L FANCA ARVCF SHOC2 NDUFV1 FOXC1 AIRE SOX9 TPM1 HCN1 HRAS KMT2D PAX3 TAB2 ABCC8 POLR1C PUS3 GNPTAB COMP ANTXR2 SCN5A NOTCH1 BTK NSD1 FOXF1 FOXP3 SLC25A19 FGFR3 SLC26A2 SCN1A NIPBL TANGO2 ERCC6 RYR2 GBA1 KCNQ2 KRAS COL4A4 TSC2 NDUFS3 JAG1 TSC1 ALDH7A1 BTRC SLC2A1 KDM6A EFHC1 OPA1 ACVRL1 GJB2 CACNA1A LZTR1 IRF2BPL TMEM67 NPC1 INS ZEB2 BCKDHB CHD7 PIEZO1 ATM TH KMT2B COL2A1 NALCN PCDH19 MECP2 EBF3 HIRA APOB NF1 NODAL SDHA PPP2R5D FLT4 COL12A1 FANCC ACTG2 MAGEL2 PMS2 DGCR6 FGFR2 CYBB

Column: 13073_2021_965_MOESM1_ESM.xlsx-Table_S11-Unnamed_1
Caption: In total, **1**  Additional file 1. Supplementary Tables (Tables S1-S14)
Genes (907): PIGM ALG8 GTF2I RYR1 CPOX TIMMDC1 ARID1B EXT2 ATAD3A TET3 STAT1 TBL1XR1 PTPN11 KDM6B PCLO OPA1 TMEM67 CD19 NF1 NOG POLA1 IER3IP1 TBX1 UBTF WDR35 DTNA ERBB4 COL5A2 NIPBL DHPS SLC2A1 SLC17A5 CHEK2 TANGO2 CDH1 CUX2 MYOZ2 DYRK1A TACO1 SERPINA1 KMT2C ACAN IFITM5 KAT6A WWOX APP CFL2 FOXP3 RET NKAP GABRA1 TNNC1 CCND2 TTN FGA COL4A3 TMPRSS6 CHD8 LRPPRC SLC20A2 NOTCH3 OFD1 LARS1 IGF1R SCN9A KCNK9 JPH2 NEUROG3 GNE ADA2 RYR2 GNS ETHE1 TCIRG1 FRMPD4 FAM111A IHH TGFB1 DMD CCDC174 PDE4D TSHB DHCR7 DCLRE1C NDUFS1 SGSH RAF1 ADSL PTH ADAMTS10 CYP11B1 SOS2 ALX4 G6PD CDH11 HLCS AMPD2 BRCA2 WARS2 CUX1 AVP PACS1 ATP5F1D ASL MYOC SEC23B CEP63 CTSD CEP290 CSPP1 AFG2A ELOVL1 KIF7 STAT3 ZMPSTE24 NRXN1 PMS2 GHR GNRHR POLR1C CHRNA2 SHROOM4 RAG2 HERC2 NSD2 RERE CASK FGFR3 PCDH19 PTPN12 SCN2A KCNN4 PEX6 ZNF644 CTCF FKRP LRRK2 PLCB4 TNFRSF13C MYH3 MYOT GPIHBP1 HADHA SYT1 ARL6 CSF3R POLR1A FANCD2 ASXL3 PLPBP COL6A3 CYP2A6 GRIA3 COL8A2 RB1 PTEN UNC80 XYLT2 BAP1 HECW2 BCL11A GREB1L SMARCD1 SMARCC2 COL13A1 POLD1 DPM1 COL2A1 STEAP3 PKLR HBB POLR3A ZEB2 ROBO4 RTTN AUH PDHX VWF AFF4 PLEKHM1 PTCH2 FOXE1 GRIN2B AP3B2 SCN5A CASQ1 MUC5B CHD2 IDUA ASH1L ATXN1 NTRK1 GLI3 TK2 CLN8 PDE3A BPTF COMT BMP4 SHANK3 FOXP2 CAMK2B NHLRC1 CYP4V2 DDR2 NOTCH2 UBE3B ACTB ANKRD11 MN1 MKS1 NOS3 IFNG CIITA SNRPB COL11A2 PIK3R2 CHD4 CCDC22 BUB1 CA5A CD3E DCPS EFHC1 TUBGCP6 GALNS SLC67A1 TP63 PAFAH1B1 USH2A NOTCH1 COG4 NDUFS3 BTK CNKSR2 COL10A1 ROR2 FGFR2 PTCHD1 CRB2 EPG5 ZC4H2 SDHC CHAMP1 DGCR2 ARSA STAG3 SETBP1 MMAA TWIST1 SH2B3 SHOC2 BRAT1 DPP6 CTBP1 KRIT1 FCGR2B CACNA1D RFXAP ACTA1 ABCA1 SERPING1 HYDIN BCL11B ITPR1 LARP7 MSH2 FBXO11 IFT43 VPS33A MYBPC3 CDK13 MPO GPX4 EIF4A3 PRDM16 ELN CACNA1A FARSB SOX9 NDN MME CALR COL11A1 A2ML1 STRC DYNC2H1 SLC6A19 TH FLCN UBR1 CACNA1S NPHS2 PIK3C2A SCN4A MYH7 MRPS34 STING1 MAST1 CLCN7 GABBR2 TPM3 SON MID1 PEX2 EHMT1 CCND1 TPM1 PRKCSH LRAT NLRP3 MMP21 CACNA1B FANCA KLF13 B2M MAF RANBP2 SHOX TNFRSF1A CACNA1G NSD1 RPS7 RFX5 STAG2 SETD2 MSH6 RELB COL12A1 SALL4 SEMA3A PLG BCOR RPGRIP1 FOXC1 CDK4 POGZ TCOF1 DNA2 FBN1 FGD1 WNT10A SMAD4 OTULIN CEP120 CYP21A2 RLIM ARX AIRE PMM2 CHD7 YY1 DVL3 ADCY5 FBN2 KIFBP F11 RAB3GAP1 SLC3A1 SYNGAP1 GATA6 CYLD COL1A2 TRPM7 APRT SELENON NFIB USH1C FLAD1 SPECC1L TSEN54 FDX2 SLC39A14 MORC2 TECPR2 PRNP GNB1 BUB1B SYP ASPNAT EIF4G1 COL7A1 MFF RIN2 PUF60 GCK SLC25A19 LAMB3 KCNA2 AIP TRRAP ABCC6 BTD SPEG PDGFB USP9X NEK1 ACADVL KDM6A FRG1 HS6ST2 MECP2 PKD1 MNX1 PITX2 ZBTB18 NT5E HRAS PLA2G7 PRKRA OCLN SET NDUFV1 ABCC8 MAGEL2 CNGA1 FGF8 PNKP DNAH1 XRCC4 TAF1 AMMECR1 NPC1 PDE11A NLRP1 PGAP1 KRAS SOX2 SIK1 NR2F1 PKD2 ALDH7A1 INPPL1 SLC37A4 GFM2 TMEM260 NPR2 ARID1A HBA2 KBTBD13 SDHB TSC1 UQCRFS1 TALDO1 PLOD2 ZNF408 PCCA PMP22 HMCN1 CNTNAP1 CLCNKB BCORL1 ARL13B HLA-DRB1 CFH SCN3A RAB11B CLTC CAMTA1 PIGS MMP13 HDAC8 IARS2 RAI1 KIF11 HMGCL PHIP HMBS NPAP1 GATM NEDD4L FANCM COQ2 CYP27A1 CNOT1 SLC33A1 SNAI2 EEF2 NANOS1 CFTR SNAP29 WNT10B NBEAL2 MYL3 ABCB6 DCTN1 NDUFB11 BLTP1 NDUFAF4 SRC HSD3B2 LRP2 SPTB FLNA DUOX2 TRPS1 PIEZO2 ABCC2 IGBP1 LAMP2 TOR1AIP1 ASXL1 SCN1A RNASEH2A NDUFS7 GUF1 SLC29A3 AP4M1 SOX11 MEFV TMLHE FKBP10 ATN1 SPG7 CYP1B1 DST AARS1 ABCA4 PHOX2B FLNB SEMA3E ARSB PRDX1 SOS1 ERCC6 F13A1 RPL13 RSPH1 MYSM1 PCNT NEXMIF TBX5 GLB1 TREX1 GRID2 HSD17B4 ABCC9 HSPG2 KIF22 MPDZ GLI2 DYM CDH15 PSEN2 FLT4 CDC45 CD36 CPLANE1 TRIP12 ATM ABCA7 CACNB2 ROGDI SNCA GTF2E2 MLXIPL ABCD3 RBM8A OTOF PRKACA FBLN5 PRX FTL CFI DEAF1 UBA5 TTI2 ADAM22 BCKDHA KCNJ1 GRIK2 COG7 NSMCE3 SLC12A3 TBCK CASQ2 FANCC CRB1 ZFYVE26 COL6A2 ZIC2 DNM2 WFS1 NHS COL3A1 FGF10 SCN11A MYH14 NTN1 FTSJ1 MVK TMEM106B FANCI COL17A1 BTNL2 TSHR MEGF10 PIGG CAPN3 EXOSC3 MTRFR NODAL GNPTAB HBG2 COG6 SPRED1 CTSF THAP1 TCF20 FSHR WRN ARID2 CREBBP NEUROD2 FZD2 G6PC3 SLC7A9 KMT2E ERF FLG KMT2B RASA1 ATP1A3 SLC16A2 TM4SF20 CCNK GJC2 GUCY1A1 MSTO1 DNAJB2 PEX26 IFIH1 GRIN2A MTOR VANGL1 NAGLU TSC2 KCNH1 NLRC4 LOX ADK DHX37 HNRNPK SYNE1 HGSNAT JAK3 EP300 SDHA COL1A1 DOK7 AR EDA ADNP MCPH1 HESX1 PPP2R5D NALCN DUSP6 COX4I2 NANS ATP8B1 EEF1A2 CYP27B1 NSMF PYROXD1 EDNRA CASR MED13L PTCH1 SYNE2 HUWE1 RPS23 PHACTR1 LZTR1 GBE1 GJB2 RSRC1 FIG4 PACS2 SLC1A2 ATP6V0A2 ABL1 RPL26 POLG2 PRKCG SLC6A8 MEN1 ESS2 RIPK4 SAMD9 SLITRK1 WASHC5 OTUD6B MMP2 MAN2B1 DPAGT1 ATRX FH DLL4 SUMF1 GDF6 PIEZO1 ZDHHC9 GLMN CHD3 HCN4 GJA1 CIC GABRB2 PNP CSF2RA SMARCA2 DPYD ACTG2 EVC2 FAT4 CHRNE KIT ZNF423 TUBG1 F10 AUTS2 ARSL TERT RIMS1 SYT2 DNAH5 KIAA0586 RBM10 SOX5 SLX4 CDAN1 ASAH1 WAC CNNM2 LOXHD1 HSPA9 SOX18 UPB1 FOXG1 MYT1L CERT1 PORCN ODAD1 JAG1 MYRF CACNA1C TBC1D7 CYFIP2 ANXA11 KMT2A ATAD1 LTBP3 LETM1 MYO9A ATP6AP1 NDUFAF1 KIF1B PCGF2 ANO5 CD96 CHRNA7 AGXT MATN3 ARHGAP31 PCCB ACADS POLG TRAPPC11 ASPM LHX4 PPP1CB ANTXR2 SRCAP GRIN2D FOXF1 EBF3 DVL1 SUZ12 RPS6KA3 TNFRSF11A RNASEH1 COG5 MYH6 ZFP57 SLC7A7 FGFRL1 CALCRL VPS13A MEF2A USP18 SEC23A TLL1 PTS TMPRSS3 ALG13 SPTAN1 KCNQ2 PPM1D MFSD2A HERC1 GATA1 NLRP12 DLG4 THBD MAPT SMARCA4 PPP2R1A AHDC1 ZNF711 INS ALMS1 BRAF STK11 CACNA1E SLC26A2 MCM4 TUBB2B GABRB3 IRF2BPL CYP24A1 USP8 PAH SNAP25 ASS1 CCDC78 CNTNAP2 PUS3 COL4A2 NRAS PHEX BCKDHB EPHB4 TONSL NEXN SAG COL9A3 TUBB2A IFNGR1 SKIC3 SLC4A1 SLC25A24 TBCD AMER1 ACVRL1 KDM5B TSEN2 GALT HEXA KMT2D MYLK2 FOXL2 PRODH OPLAH MANBA COL6A1 HIVEP2 PUM1 GRIA4 COMP HNRNPU VARS1 NEB RP9 BMP15 VAPB KRT14 GAA TNNT2 ESR1 WNK1 EBP PRSS1 WT1 CYBB RELA CLCN4 SMC3 ZNF469 FGFR1 SKIC2 BAX MECOM PYGM QDPR COL5A1 THOC2 CFHR3 MUC1 ATR APC GCDH PRKAG2 MYLK PSPH DNAH9 DCHS1 ALDOB NONO OCA2 ASXL2 MAP2K1 GLUD2 BRIP1 FOXRED1 RECQL4 GBA1

Column: 13073_2021_965_MOESM1_ESM.xlsx-Table_S12-Unnamed_1
Caption: In total, **1**  Additional file 1. Supplementary Tables (Tables S1-S14)
Genes (47): MECP2 PTPN11 ERCC6 SLC26A2 ABCC8 COMP TMEM67 ATM RET KDM6A F13A1 COL2A1 OPA1 CACNA1A PIEZO1 GBA1 SCN1A NOTCH1 BTK NALCN TPM1 FGFR3 MYLK PMS2 FLT4 NF1 KRAS FOXC1 HRAS SCN5A EFHC1 JAG1 SOX9 FGFR2 INS CHD7 SLC2A1 POLR1C GNPTAB CYBB SDHA RYR2 KCNQ2 LZTR1 STAT1 GJB2 SLC25A19

Column: 13073_2021_965_MOESM1_ESM.xlsx-Table_S13-Unnamed_1
Caption: In total, **1**  Additional file 1. Supplementary Tables (Tables S1-S14)
Genes (632): TFG PIEZO1 CCDC22 MYRF NPC1 OCA2 FZD4 ADAMTS10 NEB WT1 SRGAP1 LRP2 KDM6B NSD1 ANK2 KDF1 EFHC1 CYP4V2 PNKP ADK MYH14 KDM6A MICOS13 ABCC6 PRKRA MNX1 COG5 HSPG2 COL6A1 SPTAN1 NANS SET SYNE2 GCDH BCORL1 RPGRIP1 SELENON FLT3 GRIK2 CACNA1B MYT1L SLC12A3 NT5E TMLHE RBM10 MUC5B AR LARS1 RIMS1 MECP2 SOX9 HSD17B4 STING1 PIK3R2 CHD4 CALR CD3E OTOF NODAL NDN PPP1CB SLC4A1 PRODH PYGM PEX26 RERE RAB11B KMT2E NDUFB11 HBA2 NTRK1 CRB1 UBR1 GABRB3 DSC2 UBTF SLC6A19 MAGEL2 STAT1 GJB2 ATAD3A ARSA KCNN4 CHD2 TSC2 ARSL CACNA1F TUBGCP6 GAA AUTS2 EIF4G1 ARSB ARL6 PIGM RSRC1 SLC34A1 ASPM DCLRE1C HSD3B2 CD19 GALNS HRAS LRPPRC BCKDHA NPHS2 SIK1 FANCC NEXMIF FOXP3 RASA1 TOR1AIP1 APC GJC2 FANCA FOXC1 CTCF SYNE1 FGFRL1 SNAP29 XYLT2 BRAT1 PKD1 LAMP2 COMP NOS3 PTCH1 TSC1 CDK13 PMS2 CA5A CLN8 SPTB TP63 ITPR1 USH1C UPB1 DUSP6 ARID2 FLG GCNT2 CRB2 HNRNPU ASXL3 LHX4 RSPH1 CACNA1G KIF7 MATN3 GRIA4 AHDC1 IDUA SLC26A2 CALCR CACNA1A COG7 FOXP2 CYBB GLB1 RECQL4 LGI4 NDUFS3 WRN F13A1 ZNF644 DDR2 SOX5 IARS2 MME EXOSC3 MAD1L1 BCL11B PPP2R1A CACNA1C PRNP COL11A1 OPA1 DOK7 SMARCA2 MMP21 PDGFB SASH1 SMARCC2 HDAC8 SHANK3 FRZB BRIP1 SLC25A12 FGFR2 CLTC HCFC1 CEP63 COL1A1 ATN1 HUWE1 TECPR2 EIF4A3 ASS1 SLC33A1 PDE3A ATP6V0A2 CHRNA4 MVK CD96 NDUFAF1 CDH15 SERPINA1 IFNG MMP13 SLC7A9 MSH2 CASQ2 POLR1A HEXA DNAH1 ZFHX2 GREB1L RET GRIN2D PLEKHM1 NDUFV1 ACADVL POLA1 SLC7A7 FH EBF3 SCN2A SEMA3A ESS2 SPG7 CSNK1D FBLN5 SNAI2 SLC67A1 SPRED1 WWOX ZIC2 AMPD2 TBX1 SCN1A PSPH BCOR BRCA2 ATP5F1A SETD2 CUL7 SLC30A8 CTSF RAF1 GATA6 FRMPD4 NF1 ALDH7A1 SALL4 POLR3B STAG2 SDHC ACVRL1 HIVEP2 FTL SLC29A3 PAFAH1B1 CSPP1 APP COL9A3 GABRB2 DNAL4 HPS5 CYP27A1 A2ML1 ANTXR2 GPX4 THAP1 NOTCH2 FCGR2B PTEN CASR NDUFAF4 TRDN DCPS CEBPA NEK8 ACADS ALG13 DPP6 GUCY2C FIG4 NOTCH3 HPS6 NANOS1 PIGW PRKCSH ALX1 BMP15 SLC6A8 SOS1 ATXN1 CFHR3 ASAH1 KIF4A CNKSR2 ESR1 DPYD MED13L SUMF1 CHD7 G6PD BGN ROBO4 ACTB FGF10 TUBG1 NLRP3 ABCC9 DTNA MYH7 ARX ASB10 TUBB2A KATNIP HERC2 FANCM FLNA NKAP TMPRSS3 KAT6A HBB DVL3 CEP290 MSTO1 IGF2R CIC AKAP9 HLA-DRB1 TCOF1 GABRA1 IFIH1 KCNJ1 IHH EPHB4 SH3TC2 MRPS34 FAT4 USP9X ADNP RELB ATM PADI3 RIPK4 SYNGAP1 MTRFR MAP2K1 COL12A1 GNPTAB CYP1B1 CD36 MANBA ANKRD11 NPR2 RELA PHIP GHR TH PKLR AFF4 TGDS CLCN4 LOXHD1 LAMB3 PTPN11 MYLK SRC ROR2 PLA2G7 STK11 MEGF10 XRCC4 ABCA4 BCKDHB TTN G6PC3 CHAMP1 MYOZ2 SMARCA4 DPAGT1 CIITA FAM111A GABBR2 SLC37A4 UMPS AFG2A PIGG SALL1 KCNA2 MMAA FBXO11 CHEK2 TRIP12 CHRNA7 COL2A1 ADAM22 NEXN HADHA PCCB MAST1 ADAR NALCN OCLN IRF2BPL KIFBP SH2B3 SCN3A ALG10B MCPH1 HMBS ARID1B MEF2A SZT2 ATRX BCL11A ROGDI ADSL IFT43 CCNK FOXG1 LETM1 THOC2 MBL2 APRT PCNT COL1A2 SLC25A19 SLC17A5 NSMF BTD SCN9A TMPRSS6 LRRK2 HNRNPK GNRHR RYR1 CPLANE1 ACTG2 SCN5A BTK TBCD RPS6KA3 PUF60 PHOX2B MN1 MYO9A NR3C1 SDHA DNAJB2 ATP5F1D CACNB2 BRAF FLT4 AIRE MLXIPL HMCN1 CLCNKB KMT2C BAX KCNH1 F11 PTH1R FGFR3 MTOR CNOT1 TBL1XR1 ACAN PEX11B SRCAP MACF1 TK2 OTULIN AIP CTSD PCDH19 HMGCL POLR1C BAP1 INPPL1 SYP COL5A2 SKIC3 PITX2 B2M PUS3 TCIRG1 NSD2 EP300 LOX ERBB4 NIPBL SLC6A1 TANGO2 KMT2D TSHR DYRK1A NTN1 EDNRA ABCC2 ANXA11 POT1 DCHS1 GNE ANO5 ERCC6 ABCB6 SEMA3E LRP1 PHACTR1 SOX2 GRIN2B TMEM67 GLI3 SYT1 FDX2 CYP11B1 SLC5A2 GBA1 POLD1 TSHZ1 PMM2 LTBP3 ATP1A3 MYOT PGAP1 DST INS EEF1A2 TNFRSF1A C8B RYR2 GJA1 BUB1 MYL3 LAMA1 TUBB2B JPH2 SLC3A1 RNASEL ABCC8 SUZ12 PEX6 CFTR TPM3 MCM4 TNFRSF13C DPM1 KMT2A KRAS JAG1 PTH CUX2 ZNF423 YY1 COL4A2 PIEZO2 SLC2A1 STAG3 AGTR2 TCF7L2 SMAD4 L2HGDH PDE10A MYBPC3 NEUROG3 GRIA3 CSF3R PAH RTTN SAMD9 FGF8 CYP21A2 PRDM16 PUM1 TRPS1 ABL1 MYH3 USH2A CCND2 SETBP1 FGFR1 MYD88 DNAH5 RAB3GAP1 ZEB2 HBG2 GABRA2 FOXF1 DGCR2 MPO KCNQ2 TMEM106B CNGA1 TAF1 ASL MYH6 RAI1 FOXRED1 HLCS DMD POLR3A FOXE1 PKD2 KMT2B SYT2 SHOC2 MYOC ASXL2 PRKCG STRC KATNB1 HERC1 CYP2A6 NOTCH1 DNAH9 PPP2R5D STIM1 NDUFS1 SGSH ADGRV1 ASPNAT SON PCLO UBA5 DVL1 TWIST1 ERF RANBP2

Column: 13073_2021_965_MOESM1_ESM.xlsx-Table_S14-Unnamed_1
Caption: In total, **1**  Additional file 1. Supplementary Tables (Tables S1-S14)
Genes (44): FGFR3 NF1 ABCC8 PMS2 SLC2A1 KDM6A HRAS CHD7 INS CYBB MYLK SDHA NOTCH1 POLR1C JAG1 COMP GJB2 KCNQ2 STAT1 GBA1 FGFR2 FOXC1 SCN1A TMEM67 SLC26A2 FLT4 SLC25A19 BTK MECP2 EFHC1 NALCN F13A1 PTPN11 COL2A1 OPA1 ATM RYR2 KRAS PIEZO1 GNPTAB ERCC6 CACNA1A RET SOX9

Column: 13073_2021_Article_965.nxml--Gene
Caption: had rWGS performed by RCIGM. For these reanalyzes, we used CNLP-derived HPO terms (Table **3**)  Previously undiagnosed cases with potential leads. Cases with hits with a GEM gene score BF > 1.5. Zygo zygosity, Hom homozygous, Het heterozygous, Dup large duplicationSRP54GKFANCATSC2SLC25A24STAG2
Genes (6): SLC25A24 SRP54 FANCA TSC2 GK STAG2
